Paper: PMC5886277
Gene lists read by software from the paper's tables and supplementary files (Rummagene). Names were converted to human gene symbols, whatever the organism studied; row order is not kept.

Column: ddx255.nxml--Gene_Symbol
Caption: reveal have diverse predicted functions, and include asphd1, fam57ba, hirip3, kctd13, kif22 and sez6l2 (**Table 2**)  Diverse predicted functions for most interactive 16p11.2 genes. Little is known about ASPHD1 function, although it contains an aspartate beta-hydroxylase domain, and aspartate beta-hydroxylase is important for regulating calcium homeostasis (112). FAM57B is a ceramide synthase that regulates adipogenesis in mouse tissue culture cells (46). HIRIP3 may be part of a complex involved in chromatin and histone metabolism (113). KCTD13 encodes a ubiquitin ligase adaptor (114) that is reported to have reciprocal effects on zebrafish head size with gain- and loss-of-function (35). KIF22 is a kinesin-like protein that links chromosomes to the mitotic spindle (115,116), and is necessary for proper embryonic chromosome segregation (118) and synaptic development (34). SEZ6L2 is a seizure-related protein that modulates neurite outgrowth (117)ASPHD1FAM57BHIRIP3KCTD13KIF22SEZ6L2
Genes (6): HIRIP3, SEZ6L2, TLCD3B, KIF22, KCTD13, ASPHD1
